Source: Rummagene, which extracts columns of genes from supplementary tables. Genes are given as human symbols even where the study used another organism, and not in the table's order.

Genes (5): CDKN2B, EGFR, MDM2, NF1, PDGFRA
Column: vdad073.pdf-0-Affected_genes; vdad073.pdf-2-Targets

Paper: PMC10347974
